Source: Rummagene, which extracts columns of genes from supplementary tables. Genes are given as human symbols even where the study used another organism, and not in the table's order.

Genes (20): CR2, TIGIT, CD34, CXCR3, CD24, CCR4, CD68, CD14, PTPRC, CD8A, CD27, CCR6, CD38, CCR7, CD4, CD19, CXCR4, IL7R, CXCR5, CD86
Column: 10238_2021_745_MOESM1_ESM.docx-0-Table_S1_Mass_cytometry_antibody_clones_3
Caption: Supplementary file1 (DOCX 6615 kb)

Paper: PMC8828801
